Paper: PMC8966705
Gene lists read by software from the paper's tables and supplementary files (Rummagene). Names were converted to human gene symbols, whatever the organism studied; row order is not kept.

Column: fphar-13-778776.nxml--Upstream_regulator
Caption: studied miRNAs, with HNF4a, SMAD2/3, and TNFRSF1B being the next factors of the list (**Table 3**)  Top upstream regulator predicted molecules for the 99 miRNAs significantly upregulated in the kidney cortex of BTBR miceAGO2DICER1HNF4ASmad2/3TNFRSF1BNF2MTDHE2F3KHDRBS1PPARASPI1ETS2PIK3CAHMGA1GuloSMARCA4E2F1IGF1RRESTMYCLTB4RAGO1SLC9A3R1PKD1TNFSF12INSR
Genes (24): PKD1, TNFSF12, REST, ETS2, NHERF1, SMARCA4, SPI1, PIK3CA, KHDRBS1, LTB4R, AGO2, AGO1, INSR, DICER1, HMGA1, TNFRSF1B, E2F1, PPARA, IGF1R, MYC, E2F3, NF2, MTDH, HNF4A
